Paper: PMC10927093
Source: Rummagene, which extracts columns of genes from supplementary tables. Genes are given as human symbols even where the study used another organism, and not in the table's order.

Column: ppat.1012061.s011.xlsx-S6_Figure-Unnamed_2
Genes (6): RIGI IL6 CCL5 IFNB1 IFIT1 ISG15
